Paper: PMC10762103 (part 2 of 2)
Source: Rummagene, which extracts columns of genes from supplementary tables. Genes are given as human symbols even where the study used another organism, and not in the table's order.

Column: 41598_2023_50443_MOESM3_ESM.xlsx-Sheet1-Gene
Caption: to the manufacturer’s instructions. Following pooling of libraries, samples were sequenced on the MGI DNBSEQ-G**4**  Supplementary Table 4
Genes (555): ROBO3, MUC5AC, PPFIA2, PDZD2, PCDH12, WDR87, AMY1C, CHST3, PTPN13, MYO1E, FOXR2, CFAP157, EPO, HOXD10, ELAPOR2, VPS53, RGS19, ADAMTS18, NSUN4, ZFP36L2, CYP1A1, TMEM132E, ENPP6, CEBPA, INSL6, GTPBP4, FGF4, SPG11, DRC11, CLPX, SHLD2, ZNF672, DNAH17, TRPC4, CALN1, TP63, TRIM41, SYF2, SLC12A3, TEX11, LCOR, PCDH10, MAML2, SFTPB, MCF2L, PGPEP1L, E2F1, C16orf96, LRRC56, FRAS1, MICA, ABCA8, PHYH, USH2A, BOLL, HSPB1, TAF6, CCNDBP1, CCDC141, BCL7A, RD3, ATG2A, CACNA2D4, FBXO40, RIOX1, MMP9, BRD3, CASP8, PHACTR4, LDAH, BCL9L, MYOD1, NAV2, GALNT12, IARS1, TNN, RAI2, PRAMEF9, BDP1, KLF5, FLG, C8B, MORC1, FYB2, LRRIQ4, PEX12, ALX1, NPC1L1, OR9Q1, DENND2D, ARMCX5-GPRASP2, KDM1B, WDR72, C19orf18, WHAMM, MEF2C, ALKBH8, OR2A7, EXTL3, MXRA5, BRPF3, ZNF48, UPK1B, MYO5B, MCM7, LPIN1, LGR4, TG, APOA4, CDH23, FOXC2, GTF2IRD2B, FOXN4, ALCAM, DZIP1L, SEMA7A, MUC12, XYLT1, WDR76, TSPAN4, ETV6, DYRK3, ARHGEF28, SERPINA7, PLXNA4, CHD9, AGRN, FAM25C, TYW1B, GAGE10, GLB1L, GRIK1, MEFV, MUC16, OR13C9, PHYKPL, LRRK1, FCHSD1, HRNR, ZFYVE9, FHL5, KRT7, OR10A4, RABEPK, CEP295, FGA, EXD3, MINAR1, ATF7IP2, MTCL2, VNN1, ASXL3, STRC, DUOXA1, GHR, ESPN, ETV3, COG1, UNC5B, KIAA1586, CD200R1, RGS3, WNT10A, ARG1, DISP1, SORD, PRAMEF18, SALL1, JMJD7-PLA2G4B, CZIB, CHRNE, NUP205, ZNF404, EPPK1, ASIC4, ZBED8, ADGRL3, GPC1, BFSP2, CD36, ENTR1, KRT33A, NHS, BAZ2A, AUTS2, CNTF, USP12, MAP7D2, HUWE1, TDRD15, SCN10A, NUTM2F, RASSF7, TRAPPC9, CDH10, TNRC18, ARID3B, GJA10, ABCA3, H2BC26, MALSU1, CFAP57, OOSP2, LRWD1, CAMTA1, POU2AF1, VSIG4, EYS, RNF213, MGAM2, IGSF9, PDXDC1, PCDHA7, SYPL1, MVD, TXLNB, KRT34, DMD, USP42, PRAMEF12, RNF111, RERGL, ALDOC, HIVEP1, BARHL2, IRX4, IRS2, ANHX, PRDM16, CDKL5, DLD, SLC26A9, LRRC4C, TLL1, MUS81, CACTIN, COL5A1, SKIC2, CCL3L1, PDPR, PCDHB4, OR6B2, ALMS1, OR6N2, LRIT2, SPEN, RBM7, SIRPB1, KCNQ2, UTRN, TRIM24, TRIM64B, CCDC172, TMPRSS7, COL4A1, TOB1, EPHA8, SEPTIN5, SLC39A12, DCHS1, SOX18, PDE1B, DNAAF2, FYCO1, OR52E5, ERI2, BRSK2, CEP164, SPTY2D1, SLFN11, DCAF7, TSLIG3A, NKD2, ITIH3, TGM6, TCN1, DNAH5, KIF1B, BAG3, EFCAB12, CA11, NEB, PGM2, OR8G5, BCDIN3D, HEPH, GGT7, SACS, LILRA6, ARHGAP4, MYH6, ZNF253, PKLR, C4orf50, PXK, GOLGA5, MTUS2, RUSC1, CTDSPL, MINDY3, SPON2, GPR37L1, CCDC117, BEND5, FOXP3, CCDC120, SAMD11, NAE1, LENG8, PRAMEF13, ABL1, SLC39A10, RBPMS2, DENND2B, RELN, DCXR, MANEA, NRG1, TMEM126A, JPH3, LILRB3, ASTN1, ZNF595, PDK1, OR1S1, MUC22, ZNF804A, ITGA7, ANKRD34C, ARHGEF6, FRRS1L, DRAXIN, ZNG1F, FBP1, NPHP4, DMXL1, EPHB1, AP1AR, SGK1, WRN, ZNF780B, KRT5, RASSF10, CELF6, KMT2C, HSD17B12, IGFN1, TFAP4, HLA-DOB, ZNF546, OLFML1, DEAF1, ZFHX3, CPT1A, EPCAM, SLC7A3, ANO1, TRAF3IP2, RRP15, GABRG3, GATAD1, TBC1D3B, LHX9, BRAF, ELK3, KIAA1549L, DRC7, MUC5B, GTF3C6, CYB5R4, RIC3, TACR3, PIK3CA, DDO, OBSCN, HEPHL1, FREM2, ATP7B, OR2D2, PAX8, HTR3E, DNHD1, BMP3, RBMXL3, SANBR, TAS2R60, RNFT2, TFCP2, PARP12, USP17L7, ACAN, MAP7D1, TTN, ZNF433, C2CD4A, DENND4A, ZNF423, FCER1A, GLOD5, OR52E8, PIEZO1, IPO8, CNNM1, MAMDC4, TP53, AGBL1, TNFSF10, ATP1A2, CDC23, RELT, THSD4, PTPRD, NCKAP5, RHO, OR5K4, DSE, FAM133A, GOLGA8S, PCGF6, CFAP46, MTTP, NAT10, SCNN1D, ZNF763, EXOSC10, FAM184B, ZFP14, EN1, TRPC1, FANCI, CFAP70, TKTL2, FBN1, ACACB, ARMCX2, UFC1, CDC42BPB, C1orf35, IGSF1, ANKRD44, LRRC37A3, ITGBL1, TMEM8B, DDIAS, TXNRD2, COL6A6, SLC26A4, ABCG4, JADE2, CHUK, ZKSCAN1, RCOR2, PRB2, TIPE3, TRIM64C, CHSY1, OTOG, RGSL1, ZNF282, EPHA2, GPR158, TICRR, HS3ST3A1, OR10C1, FAM181A, XKR4, CHIA, CHD6, KIF26B, LUZP2, APC, CCDC174, MAGEB3, HSPA9, CBX6, NLRP12, ACCSL, SFTPD, MYO15B, AMOTL1, ADAMTS5, HAO1, SPTLC3, ZNF407, ANKRD30B, FASTKD5, CYP11A1, GOLGA6L10, RNF212, SLC13A1, OPRL1, POLQ, KRTAP4-16, TSNAXIP1, SH3TC1, ABCC6, ARHGEF17, PROM2, PACRG, CSN3, CYP2D6, PAWR, CAPN8, OR2T3, CRYBG3, BLTP3A, MXRA8, LRTM3, DNAJA4, ERAP2, SPEG, TARS3, ARHGEF7, UBN2, PER3, SDK1, FSTL4, TNXB, FSD2, PRKRA, SGO2, ATP8A2, TMEM81, SLC34A1, DOCK4, LY75-CD302, OR8B3, PGAP4, LILRA2, PTPRM, TASL, ARFGEF3, FCRL4, SIGLEC5, FBXL16, CRB2, WEE1, LURAP1L, GPR88, KEL, EDNRB, CCDC187, PTCHD4, SALL4, FCAR, C2orf92, ABCC10, CFHR4, NOBOX, TMEM266, DEMA1, RASGRP4, WDR17, CEP68, SBF2

Column: 41598_2023_50443_MOESM3_ESM.xlsx-Sheet1-HGNC_HGNC_ID
Caption: to the manufacturer’s instructions. Following pooling of libraries, samples were sequenced on the MGI DNBSEQ-G**4**  Supplementary Table 4
Genes (545): ALKBH8, BCL7A, OBSCN, ATP7B, KDM1B, ZBED8, ZNF433, ATF7IP2, VSIG4, HS3ST3A1, CDC42BPB, ARMCX5-GPRASP2, CEP164, MAP7D1, CALN1, WRN, CYP1A1, CEBPA, ZNF282, ADAMTS5, EPO, FAM181A, GABRG3, NAV2, PCDHB4, COL6A6, AGBL1, KIF26B, ARHGEF28, PHYKPL, DYRK3, UTRN, VPS53, LGR4, DDO, KRT5, RIOX1, AUTS2, FASTKD5, RCOR2, OOSP2, UFC1, BRAF, DZIP1L, NRG1, ARID3B, ZKSCAN1, TGM6, DNAH5, CHUK, PEX12, FAM184B, LRRC4C, HTR3E, CDKL5, TRIM41, CFAP70, GPR158, FBP1, MICA, DCHS1, HUWE1, SPEN, ZNF48, FOXN4, EXTL3, BCDIN3D, KMT2C, FOXC2, SDK1, OR6B2, PCDH10, FRRS1L, OTOG, PRAMEF18, SCNN1D, ABCC10, PDZD2, ARMCX2, WDR87, DCXR, PTPRD, JADE2, PXK, HSPA9, MXRA5, POLQ, BRSK2, APC, COL4A1, UPK1B, TLL1, MUS81, SGO2, RGS3, HSD17B12, EN1, GLOD5, TDRD15, ZFHX3, EXOSC10, DNAAF2, KEL, CFHR4, GOLGA8S, ANKRD30B, PDXDC1, OR10C1, RELT, EYS, LILRB3, ZNF423, TRAF3IP2, SLC13A1, DLD, MEF2C, DMD, C1orf35, DENND4A, NAT10, TRPC1, HSPB1, HLA-DOB, CNNM1, ABCC6, USH2A, TNXB, MXRA8, PCDHA7, DENND2D, KIAA1586, PRB2, TCN1, CLPX, ZNG1F, IRX4, EFCAB12, MANEA, RRP15, CBX6, THSD4, UBN2, ATP1A2, ACACB, DEAF1, FYB2, OLFML1, GPR88, PARP12, SYF2, TMEM8B, EPHA2, GATAD1, TNRC18, AMY1C, PGPEP1L, ZFP14, PPFIA2, MORC1, PKLR, CAPN8, ETV6, BFSP2, DRC11, TRIM64B, FHL5, CHST3, MGAM2, MUC16, MEFV, ITGBL1, RELN, DDIAS, PTPN13, NEB, JMJD7-PLA2G4B, HEPHL1, NUP205, RAI2, DRAXIN, APOA4, LRRIQ4, DRC7, KIAA1549L, DNAH17, CCDC172, BMP3, TSPAN4, ROBO3, LILRA2, NSUN4, GGT7, ARHGEF6, SPON2, C4orf50, RBMXL3, PER3, SLC34A1, MUC22, TBC1D3B, IRS2, ARHGAP4, GOLGA5, BLTP3A, LUZP2, ALDOC, NAE1, TSNAXIP1, MCF2L, DNAJA4, SPTLC3, TP63, STRC, FRAS1, CCNDBP1, SFTPD, TP53, ALX1, LCOR, BAZ2A, OR10A4, NHS, SLC7A3, MUC5B, RBPMS2, USP42, SLFN11, OR2A7, ETV3, ARG1, ERAP2, RNF212, EDNRB, COG1, ACCSL, RERGL, SLC26A9, MYO5B, TRIM64C, LILRA6, SALL1, MMP9, XYLT1, TAF6, GRIK1, ESPN, CHD9, ANKRD44, SEMA7A, TMPRSS7, CELF6, FLG, CCDC117, CYP11A1, ATP8A2, JPH3, TXLNB, WDR76, RABEPK, KRT34, MAMDC4, CNTF, TAS2R60, LRRK1, FBXO40, C16orf96, FCAR, TNN, CHRNE, EXD3, SPEG, OR6N2, LRRC37A3, TRPC4, OR2D2, SH3TC1, DEMA1, TASL, WDR17, GPC1, OR52E5, ACAN, RBM7, TRAPPC9, PRAMEF13, NCKAP5, FYCO1, HIVEP1, CTDSPL, ZNF253, TMEM266, SFTPB, SACS, FCHSD1, AGRN, RNF111, ZNF804A, CHSY1, TEX11, ASXL3, CPT1A, RUSC1, SKIC2, PRAMEF12, FOXP3, FSD2, TMEM132E, BOLL, SOX18, TRIM24, AP1AR, CCL3L1, LDAH, KRT7, NUTM2F, DMXL1, CFAP46, USP12, LY75-CD302, PIEZO1, FAM133A, MUC5AC, TG, RNFT2, IGSF1, CCDC187, BCL9L, ALCAM, SIGLEC5, PDK1, FGA, PHACTR4, TFCP2, TMEM126A, ALMS1, OR52E8, LENG8, ZNF763, PACRG, CRYBG3, CASP8, LRTM3, ANKRD34C, PDPR, MINDY3, CHD6, DNHD1, TOB1, ARHGEF7, CYB5R4, MTTP, GLB1L, USP17L7, PGM2, RASSF10, ADAMTS18, MAP7D2, ZNF672, CDH10, IGSF9, MYO15B, MCM7, GALNT12, NOBOX, EPHA8, PAWR, DUOXA1, SLC39A10, OR13C9, GAGE10, MYH6, GPR37L1, PRDM16, FOXR2, BRPF3, KRTAP4-16, CCDC120, RGSL1, ZFP36L2, C8B, MUC12, TNFSF10, SERPINA7, CFAP157, CFAP57, ABCA8, TICRR, CDH23, FANCI, TSLIG3A, OR9Q1, DOCK4, LPIN1, FCER1A, VNN1, MAGEB3, RIC3, LURAP1L, EPCAM, SANBR, SBF2, NPC1L1, PCGF6, FSTL4, PTPRM, CSN3, SAMD11, GHR, C2CD4A, CDC23, EPHB1, HAO1, KIF1B, OR8G5, XKR4, LRRC56, CCDC174, ZNF595, RASSF7, CHIA, OR5K4, MTCL2, ABCG4, COL5A1, MAML2, DSE, E2F1, ITGA7, ASIC4, TKTL2, BRD3, CEP295, MALSU1, FCRL4, ZFYVE9, WDR72, NPHP4, TTN, TYW1B, NLRP12, ASTN1, UNC5B, ATG2A, SLC26A4, TFAP4, TXNRD2, ZNF546, ELAPOR2, ERI2, RNF213, FBN1, SALL4, GTPBP4, PLXNA4, SLC12A3, PRAMEF9, ZNF404, CEP68, WNT10A, ELK3, PROM2, ENPP6, KCNQ2, ANO1, OPRL1, SYPL1, LRIT2, CACNA2D4, BEND5, SPTY2D1, BARHL2, C2orf92, HOXD10, DISP1, C19orf18, ABCA3, PDE1B, TACR3, SCN10A, RHO, TMEM81, HRNR, GOLGA6L10, IGFN1, SGK1, RGS19, RASGRP4, ABL1, NKD2, ZNF780B, CCDC141, GJA10, MYOD1, INSL6, OR2T3, AMOTL1, KLF5, FREM2, CACTIN, PRKRA, SORD, FGF4, SLC39A12, PAX8, BAG3, EPPK1, ANHX, ARHGEF17, HEPH, FAM25C, GTF2IRD2B, DCAF7, PTCHD4, LHX9, MVD, TIPE3, KRT33A, SIRPB1, CRB2, PHYH, LRWD1, BDP1, FBXL16, POU2AF1, CYP2D6, GTF3C6, WHAMM, ZNF407, CD36, CAMTA1, ADGRL3, ARFGEF3, WEE1, OR8B3, MYO1E, PCDH12, CA11, ITIH3, MTUS2, IPO8, OR1S1, SPG11, CD200R1, RD3, PIK3CA

Column: 41598_2023_50443_MOESM3_ESM.xlsx-Sheet1-HGNC_Previous_Symbols
Caption: to the manufacturer’s instructions. Following pooling of libraries, samples were sequenced on the MGI DNBSEQ-G**4**  Supplementary Table 4
Genes (156): ZNG1F, PCDHA7, BEND5, EXOSC10, TGM6, OR2D2, CEP68, TMEM8B, OR10C1, ZNF48, ZNF780B, UPK1B, NUTM2F, C2orf92, CHUK, TTN, CACTIN, SGK1, RELT, MYOD1, HAO1, ZBED8, ESPN, CYB5R4, SFTPD, LCOR, ADAMTS18, CCDC172, LDAH, MORC1, DSE, MUC12, LURAP1L, FYB2, STRC, ABCA3, LRIT2, ARHGEF6, FSD2, CFAP70, CFHR4, HIVEP1, EPHB1, RIOX1, ASTN1, DDIAS, DNAH17, PDZD2, TOB1, GTF3C6, DNAAF2, BCL7A, CD200R1, CNNM1, DCAF7, USP12, DENND4A, CFAP157, MALSU1, TMEM266, TXLNB, E2F1, PHYKPL, GOLGA6L10, GRIK1, SBF2, SKIC2, CEP295, RASSF7, ZNF546, PDE1B, AP1AR, FCER1A, SALL1, ADGRL3, SLC26A4, PARP12, NUP205, HSPA9, NLRP12, UTRN, KLF5, PCGF6, JADE2, TBC1D3I, RGSL1, FAM181A, USH2A, MMP9, RHO, KMT2C, NAE1, SERPINA7, TAF6, CELF6, ROBO3, ATP7B, DRC11, RNFT2, CYP11A1, FOXP3, SYF2, CDKL5, TRIM24, ZNF804A, IPO8, OR6B2, AGRN, PTPRM, EFCAB12, ERI2, OR10A4, WHAMM, BRF2, SPG11, FRRS1L, RRP15, ZFHX3, C2CD4A, TSPAN4, EPHA8, DRAXIN, MTUS2, LILRA6, KRT5, CFAP57, COG1, SYPL1, CTDSPL, ATP1A2, PTCHD4, DMD, ZNF253, FANCI, LGR4, PIEZO1, EPHA2, LRTM3, RD3, FOXC2, SFTPB, KRT34, SGO2, MCM2, SPEG, JPH3, BLTP3A, ASXL3, CCDC174, CSN3, CEBPA, ASIC4, RBMXL3, FBXL16, ZFYVE9, TICRR

Column: 41598_2023_50443_MOESM3_ESM.xlsx-Sheet1-HGNC_Ensembl_Gene_ID
Caption: to the manufacturer’s instructions. Following pooling of libraries, samples were sequenced on the MGI DNBSEQ-G**4**  Supplementary Table 4
Genes (519): SYF2, CHIA, USP12, PHYKPL, NUTM2F, APC, NLRP12, SAMD11, RASSF7, TKTL2, ARHGEF17, TMEM8B, PIEZO1, LGR4, FHL5, ZNF672, PRB2, PIK3CA, SBF2, RBM7, ARHGEF7, OR2T3, ALMS1, DNAJA4, SPEG, GABRG3, RD3, TEX11, BCDIN3D, KRT5, FAM25C, LURAP1L, HRNR, TRIM24, NRG1, DMXL1, ESPN, LILRA2, ITIH3, NKD2, GRIK1, TDRD15, EXTL3, OR6N2, TFAP4, CNTF, KLF5, SPEN, FBP1, NSUN4, FCER1A, FGF4, HLA-DOB, USP17L7, MXRA8, GTF3C6, LRRC37A3, TMEM126A, NAE1, VNN1, CELF6, TAS2R60, NEB, CDC23, TAF6, MVD, OTOG, LRIT2, SGK1, ARHGAP4, KEL, TRIM64C, NAV2, FSTL4, ABL1, HAO1, MICA, PRAMEF9, WDR76, WEE1, GPC1, POLQ, ANKRD34C, LRRK1, CEP68, ERI2, KIF26B, FANCI, ZFYVE9, MUC22, DENND2D, ARMCX2, SYPL1, SPTY2D1, ZNF433, EPHB1, CRYBG3, BRPF3, ZNF595, CCDC117, FGA, FYCO1, TMEM132E, ANKRD44, SFTPB, SLC39A12, ZNF253, DEAF1, HUWE1, HSD17B12, TMPRSS7, CYP11A1, ARFGEF3, TSPAN4, INSL6, NHS, BDP1, TACR3, PHACTR4, CHUK, SDK1, RHO, DNAAF2, MAP7D1, NCKAP5, MYO5B, ZNG1F, RELN, ABCC10, GTF2IRD2B, ANO1, SPON2, SFTPD, MGAM2, DZIP1L, CYP1A1, RERGL, TP53, OR10C1, HTR3E, MYH6, RBPMS2, RRP15, ITGA7, ITGBL1, EPPK1, CA11, GALNT12, TXLNB, TSLIG3A, PCDH12, DNAH5, PACRG, C2orf92, ADAMTS18, LRRC56, BAG3, FCRL4, VSIG4, TBC1D3B, THSD4, RBMXL3, ALKBH8, DRAXIN, PDPR, PTCHD4, MYO1E, FAM133A, HSPB1, ARG1, MTCL2, CDC42BPB, LILRA6, ELAPOR2, DDO, TMEM266, TNRC18, CHSY1, RGS19, BEND5, MAML2, ALDOC, CASP8, CCDC172, RABEPK, ACAN, CDH23, KRTAP4-16, MEF2C, SERPINA7, SALL1, KRT7, MUC12, RNFT2, PAX8, SH3TC1, WNT10A, PPFIA2, FRRS1L, VPS53, PGM2, ATP1A2, HOXD10, CCDC120, CAPN8, DNAH17, PCDHA7, SPTLC3, ZNF48, FOXC2, ZKSCAN1, AMOTL1, JPH3, ENPP6, CAMTA1, OPRL1, RUSC1, ZBED8, HSPA9, DRC11, WRN, PCDH10, DLD, EXOSC10, CCDC174, TNN, CNNM1, MTTP, IGSF1, MCF2L, MEFV, ABCA8, ZFP36L2, FOXP3, STRC, ABCG4, CACNA2D4, MINDY3, TP63, ACCSL, LHX9, MAP7D2, TRAPPC9, ZFHX3, IGSF9, KIF1B, NAT10, GOLGA6L10, PROM2, PRAMEF12, MANEA, ZNF407, NOBOX, KMT2C, CHD6, SLC34A1, CDKL5, GPR88, FCAR, CDH10, RAI2, OR5K4, PCGF6, CFAP70, FCHSD1, C8B, SLC7A3, FREM2, SCNN1D, OR1S1, PRKRA, GLB1L, CD36, WDR87, DMD, NUP205, GATAD1, AUTS2, CRB2, PEX12, FOXR2, C19orf18, XYLT1, DYRK3, KIAA1586, OR8G5, SGO2, PRDM16, TRPC1, SLC26A4, ALX1, TTN, ARID3B, SEMA7A, TNFSF10, TLL1, ZNF423, XKR4, SCN10A, UNC5B, TXNRD2, EPHA8, BRAF, LRWD1, WHAMM, LRRIQ4, OLFML1, TRPC4, BFSP2, UTRN, C4orf50, PARP12, TG, SKIC2, AGRN, PGPEP1L, OR52E8, CHRNE, COL4A1, NPC1L1, TGM6, GPR158, CLPX, OR2A7, EPO, WDR17, PDXDC1, TRIM41, SLFN11, CHST3, DEMA1, IRS2, DISP1, LILRB3, PDE1B, MMP9, JMJD7-PLA2G4B, TYW1B, CCNDBP1, FBXL16, BARHL2, PRAMEF13, MXRA5, MORC1, PDZD2, KCNQ2, CTDSPL, MYO15B, FAM181A, ANHX, MALSU1, ETV6, DRC7, ALCAM, SORD, ACACB, IPO8, ASTN1, PTPN13, LY75-CD302, DSE, TOB1, TASL, CFAP57, TNXB, ADGRL3, E2F1, IGFN1, AP1AR, OOSP2, ATP8A2, GOLGA8S, ASXL3, USH2A, RGS3, CALN1, CPT1A, CBX6, PER3, TSNAXIP1, WDR72, HEPH, ABCA3, PHYH, MAGEB3, DOCK4, PXK, OR13C9, PDK1, FRAS1, ADAMTS5, BRSK2, CEP295, EYS, FYB2, EFCAB12, DUOXA1, ROBO3, FASTKD5, CCDC187, EPCAM, LUZP2, LRTM3, TRAF3IP2, OR2D2, SLC13A1, RIC3, AMY1C, TICRR, GTPBP4, RNF212, ZNF763, EXD3, GJA10, MAMDC4, SLC39A10, ZNF780B, ATP7B, SALL4, CYP2D6, HEPHL1, LCOR, MTUS2, PLXNA4, PAWR, COL5A1, EDNRB, FOXN4, SPG11, TMEM81, ERAP2, LDAH, OR6B2, PKLR, MYOD1, CEP164, FAM184B, ZNF282, CACTIN, DCHS1, DNHD1, APOA4, BMP3, PTPRM, TCN1, UBN2, BLTP3A, ANKRD30B, PTPRD, ARHGEF6, JADE2, BAZ2A, BRD3, C16orf96, KDM1B, NPHP4, GGT7, CFAP157, GLOD5, ELK3, USP42, IRX4, ETV3, CD200R1, GHR, OR52E5, AGBL1, RASSF10, GPR37L1, MUC5AC, EPHA2, ZNF804A, ASIC4, FLG, SACS, KRT34, OR10A4, UFC1, CSN3, PRAMEF18, BCL7A, TFCP2, SIRPB1, C1orf35, SLC26A9, PCDHB4, GAGE10, RNF111, KIAA1549L, TRIM64B, GOLGA5, ATF7IP2, COL6A6, EN1, SLC12A3, FBXO40, DDIAS, LENG8, RIOX1, KRT33A, ATG2A, CFHR4, ARHGEF28, MCM7, SOX18, HS3ST3A1, CFAP46, CEBPA, RCOR2, CCDC141, CYB5R4, UPK1B, LPIN1, HIVEP1, SANBR, BOLL, ABCC6, OBSCN, RGSL1

Column: 41598_2023_50443_MOESM3_ESM.xlsx-Sheet1-HGNC_Ensembl_ID_supplied_by_Ensembl
Caption: to the manufacturer’s instructions. Following pooling of libraries, samples were sequenced on the MGI DNBSEQ-G**4**  Supplementary Table 4
Genes (542): RELT, HUWE1, OOSP2, MMP9, SDK1, ASIC4, SGO2, LILRB3, TNN, PCDHA7, DENND2D, TRIM41, C4orf50, ACCSL, ZNF48, LY75-CD302, FRAS1, FBP1, SOX18, BDP1, FAM133A, BEND5, UBN2, DNAH5, FBXL16, GATAD1, PCDH10, RRP15, TRAF3IP2, RUSC1, SCNN1D, CFAP57, CNNM1, LURAP1L, KRT34, SCN10A, CTDSPL, HS3ST3A1, NAE1, FYB2, C2orf92, TICRR, POU2AF1, FGA, CCDC120, SPEG, CYP2D6, LHX9, EPHA2, DRC11, UPK1B, FAM181A, USH2A, CA11, DEAF1, SLC7A3, ZNF423, TMEM126A, SFTPD, DUOXA1, MINDY3, DCHS1, PRB2, UTRN, TMEM266, BAG3, MEF2C, IPO8, NKD2, ABCC10, RBM7, XKR4, WNT10A, PLXNA4, TRPC4, PACRG, WHAMM, ROBO3, CYP1A1, IRS2, NHS, RNF111, ELAPOR2, FYCO1, LILRA6, ZNF433, ABCC6, GTF3C6, CLPX, ALX1, WRN, CACTIN, TXNRD2, PTCHD4, CCDC187, THSD4, RASSF7, MGAM2, OR52E8, EN1, PHYH, CFAP70, MANEA, PARP12, TNXB, CHIA, OR2D2, DMD, MYOD1, ITGA7, GAGE10, DRC7, DENND4A, CPT1A, NUP205, GPR37L1, TP53, CD200R1, KIAA1549L, KRTAP4-16, LRWD1, IGSF9, OR52E5, ABCA3, EPO, LRIT2, FOXN4, HIVEP1, TRAPPC9, CHD6, FCAR, ADAMTS18, PIK3CA, OR10A4, RIOX1, C16orf96, RABEPK, PAX8, SLC34A1, MAP7D1, DRAXIN, TMEM132E, ESPN, ARHGEF7, OR6B2, INSL6, SLC39A10, CRYBG3, CELF6, CALN1, TXLNB, CCNDBP1, RERGL, PDXDC1, PRKRA, TRIM64B, TTN, BCL7A, ATG2A, OR1S1, LRRC4C, OR8B3, FHL5, OR8G5, ZNF282, ZNF672, ARHGEF28, ALCAM, AMY1C, FSD2, CDH10, MTCL2, SH3TC1, CAMTA1, FCHSD1, VPS53, FBXO40, RAI2, ERI2, FLG, TKTL2, DISP1, C19orf18, CHST3, TACR3, ABCA8, ATP8A2, PHYKPL, PER3, ENPP6, RIC3, KIAA1586, IGSF1, NPHP4, RNFT2, SKIC2, GJA10, MTTP, AGRN, CACNA2D4, PGPEP1L, JPH3, HSD17B12, OTOG, NSUN4, TAF6, MYO1E, SPTLC3, SLC13A1, PTPRD, DEMA1, GALNT12, OPRL1, TNRC18, LRRIQ4, SAMD11, BRSK2, E2F1, KIF26B, IRX4, MALSU1, VSIG4, MUC5B, DOCK4, WEE1, RCOR2, SLC12A3, UNC5B, SLFN11, COL6A6, DYRK3, CCDC141, TMPRSS7, SYF2, SACS, ABL1, ZNG1F, OR13C9, KEL, TRIM24, GLB1L, CCDC174, LILRA2, COG1, HOXD10, TCN1, MUS81, PDK1, CCDC117, CEBPA, LRRK1, APC, USP12, ITIH3, HTR3E, FRRS1L, PEX12, BRAF, LDAH, GPC1, CHUK, FAM184B, LRTM3, TOB1, ZNF253, OR9Q1, CRB2, ABCG4, PDZD2, ZNF763, BAZ2A, SLC26A4, ANKRD44, FSTL4, PDPR, EDNRB, ZNF404, EYS, DNAAF2, PDE1B, GGT7, SLC26A9, CFHR4, EPPK1, SPEN, SALL4, MUC16, NCKAP5, PRAMEF18, ZNF407, SALL1, ELK3, ALKBH8, ACAN, TSPAN4, EPHA8, FREM2, COL5A1, PXK, EPHB1, GTPBP4, ATP1A2, KCNQ2, SBF2, AP1AR, CDKL5, APOA4, RASGRP4, CBX6, WDR72, FGF4, CEP164, ALDOC, ANHX, POLQ, CD36, CAPN8, CHD9, BMP3, RNF213, MYO5B, ZFP14, PGM2, ZNF780B, ARID3B, PKLR, PRDM16, ANKRD34C, AUTS2, ANKRD30B, HAO1, SORD, WDR17, PCDHB4, FBN1, SANBR, VNN1, SIRPB1, EXTL3, MVD, RNF212, GOLGA6L10, BCL9L, DCXR, GLOD5, TYW1B, HEPH, FOXC2, GABRG3, TFAP4, GOLGA5, OR5K4, NUTM2F, ATF7IP2, TIPE3, SERPINA7, EPCAM, CHSY1, ACACB, ALMS1, ADGRL3, ZKSCAN1, SYPL1, MICA, JADE2, ARG1, SGK1, LUZP2, FANCI, CASP8, ARHGEF17, ASTN1, TSLIG3A, SFTPB, IGFN1, JMJD7-PLA2G4B, CFAP46, TP63, KMT2C, TG, C2CD4A, RGS19, BLTP3A, CFAP157, MXRA5, BRD3, DSE, DLD, CDC23, FOXP3, ARHGEF6, NAT10, TSNAXIP1, GPR88, TMEM81, OR2T3, OR6N2, SPG11, LRRC37A3, MYH6, DZIP1L, EXD3, KLF5, HRNR, PPFIA2, ZNF546, WDR87, GHR, COL4A1, PTPN13, CNTF, RASSF10, ANO1, ZFP36L2, CDH23, ATP7B, TGM6, TDRD15, CYB5R4, MAGEB3, ZNF595, FOXR2, MUC22, CHRNE, MUC5AC, BARHL2, NLRP12, DNAJA4, PRAMEF13, RHO, LPIN1, PIEZO1, ETV6, FCRL4, RELN, FCER1A, C1orf35, CCDC172, AMOTL1, LCOR, RGSL1, DCAF7, KIF1B, DDIAS, NOBOX, ZFHX3, UFC1, MTUS2, PCGF6, EFCAB12, OBSCN, LENG8, RGS3, ARHGAP4, RD3, CDC42BPB, DNAH17, WDR76, MAMDC4, TNFSF10, GOLGA8S, FASTKD5, XYLT1, BRPF3, ZFYVE9, ITGBL1, MXRA8, NPC1L1, RBPMS2, PROM2, GPR158, NAV2, ETV3, KRT33A, TASL, STRC, CEP68, KRT5, MAP7D2, BOLL, MCM7, OLFML1, ADAMTS5, PRAMEF9, ARMCX2, DNHD1, BFSP2, RBMXL3, TAS2R60, PCDH12, LRRC56, SPON2, BCDIN3D, KRT7, HLA-DOB, MUC12, MCF2L, ARFGEF3, HEPHL1, PTPRM, CYP11A1, CEP295, DMXL1, OR2A7, ZBED8, USP17L7, EXOSC10, OR10C1, PAWR, HSPB1, MEFV, DDO, C8B, GRIK1, TBC1D3B, CSN3, TRPC1, ASXL3, TRIM64C, NRG1, LGR4, ZNF804A, SEMA7A, MORC1, ERAP2, MYO15B, NEB, TMEM8B, USP42, TLL1, KDM1B, TEX11, PHACTR4, HSPA9, TFCP2, GTF2IRD2B, PRAMEF12, SPTY2D1, SLC39A12, MAML2, FAM25C, AGBL1
